Paper: PMC12500914
Source: Rummagene, which extracts columns of genes from supplementary tables. Genes are given as human symbols even where the study used another organism, and not in the table's order.

Column: 41419_2025_8003_MOESM3_ESM.docx-0-Gene_name
Genes (7): DGAT1, DGAT2, IL6, PLIN2, PLIN3, ABCA1, SCD
